Gene lists read by software from the paper's tables and supplementary files (Rummagene). Names were converted to human gene symbols, whatever the organism studied; row order is not kept.

Genes (18): APBB1IP, ARMH1, CPTP, ERF, ISG15, KIF2C, KLHL17, MYC, NDUFS2, OR4F5, PAPSS2, PLEKHN1, PTEN, PUSL1, SAMD11, SKI, TAS1R3, TOB1
Column: GRI2013-724124.nxml--Gene_short_name
Caption: out of 11 negative genes (Group-2) were confirmed by standard Q-rtPCR test shown in **Table 3**  Relationship between NGS-RPKM and quantitative rtPCROR4G11POR4F5WBP1LP6CICP3FAM87BSAMD11KLHL17PUSL1GLTPD1TAS1R3RP5-890O3.3NDUFS2RP11-57C13.5PAPSS2CFL1P1PTENhsa-mir-3171RP11-412H8.2BTF3P2APBB1IPRNA5SP307TOB1SKIERFMYCPLEKHN1ISG15AGRN,RP11-54O7.14RP11-465B22.3MIR5584C1orf228KIF2CRPS8,SNORD38ASNORD46

Paper: PMC3885331
